Paper: PMC10557286
Source: Rummagene, which extracts columns of genes from supplementary tables. Genes are given as human symbols even where the study used another organism, and not in the table's order.

Column: 40246_2023_535_MOESM2_ESM.docx-0-Gene; 40246_2023_535_MOESM3_ESM.docx-0-Gene
Caption: BDA was performed for 18 families. Additional file **2**  Additional file 2. Primer and probe sequences for the BDA experiments
Genes (19): EBF3 SCN2A DDX3X WDR45 KDM6A FLNC ROBO1 CHD7 PPP1R12A ARID1A EYA1 PPP1CB FOXG1 SRP54 RAF1 PTPN11 COL1A1 ARID1B PTEN

Column: 40246_2023_535_MOESM1_ESM.docx-0-Gene
Caption: developmental disorders with apparent DNVs identified by trio sequencing using peripheral blood between September 20**1**  Additional file 1. Apparent de novo variants for all families in this study
Genes (18): SRP54 EBF3 FLNC DDX3X PTEN PPP1CB COL1A1 RAF1 ARID1A KDM6A WDR45 ARID1B PPP1R12A EYA1 CHD7 FOXG1 SCN2A PTPN11
